Paper: PMC8800292
Gene lists read by software from the paper's tables and supplementary files (Rummagene). Names were converted to human gene symbols, whatever the organism studied; row order is not kept.

Column: 13048_2021_921_MOESM2_ESM.xls-Sheet1-preferredName
Caption: The GEPIA2 database was used to compare mRNA expression of SALL4 and ALDH**1**  Additional file 2. (XLS 29 kb)
Genes (83): ABCA1, ABCB1, ABCC1, ABCG2, ALDH1A1, ALDH1A2, ALDH1A3, ALDH2, ATXN1, BMI1, BUB1, CCNB2, CD164, CD24, CD34, CD44, CD9, CDC20, CDCP1, CDH1, CDH2, CDH3, CTNNB1, CXCR4, DDX4, DLGAP5, DLL1, DPPA3, EPCAM, EPHA1, FLT1, FOXL2, FOXP1, FOXQ1, FUT4, GLI2, HOXD9, ITGA6, KIF4A, KIT, KLF4, KRT19, KRT6B, KRT7, LEF1, LGR5, MAL, MCAM, MERTK, MKI67, MME, MMP2, MYC, MYCN, MYD88, NANOG, NCAM1, NEK2, NES, NKX3-2, NOTCH1, NOTCH4, NUSAP1, PECAM1, POU5F1, PROM1, PTGS2, PTPRC, PYY, ROR1, SALL4, SMO, SNAI2, SOX17, SOX2, STAT3, TBC1D9, THY1, TIMP3, TWIST1, VIM, WNT3A, WNT5B
